Paper: PMC13545764
Source: Rummagene, which extracts columns of genes from supplementary tables. Genes are given as human symbols even where the study used another organism, and not in the table's order.

Column: 12967_2026_8834_MOESM5_ESM.xlsx-UPPER-0610030E20RIK
Genes (1870): AAK1, AASDH, ABCA7, ABCC5, ABCG1, ABHD12, ABHD14B, ABHD6, ABL2, ABLIM1, ACAA2, ACADL, ACBD6, ACKR1, ACOT13, ACOT7, ACP1, ACTA1, ACTB, ACTG1, ACTR10, ACTR1A, ACTR3B, ADAM12, ADAM15, ADAM19, ADAM33, ADAM8, ADAMTS10, ADAMTS4, ADAP1, ADARB2, ADAT1, ADCY1, ADCY6, ADGRB1, ADGRL2, ADK, ADO, ADORA2A, ADPRH, ADRA1A, AFF1, AFF2, AGO2, AGO3, AGRN, AHI1, AIFM3, AKAP12, AKAP13, AKAP5, AKAP8, AKAP8L, AKAP9, AKR1A1, AKTIP, ALDH1A1, ALDOA, ALDOC, ALG2, ALPK1, ALPL, ALS2CL, AMER2, AMFR, AMOT, ANAPC11, ANKHD1, ANKMY2, ANKRD11, ANKRD12, ANKRD17, ANKRD24, ANKRD26, ANKRD35, ANKRD42, ANKRD52, ANKS6, ANO8, ANP32E, ANXA6, ANXA7, AP1S1, AP1S2, AP1S3, AP2A2, AP2B1, AP2M1, AP2S1, AP3S1, APC, APLP1, APOC1, APOD, APOO, APPL2, AQP11, ARF4, ARF5, ARFGEF2, ARGLU1, ARHGAP17, ARHGAP21, ARHGAP23, ARHGAP30, ARHGAP31, ARHGAP32, ARHGAP45, ARHGEF1, ARID1A, ARID2, ARID4A, ARK2C, ARL1, ARL13B, ARL2, ARL4D, ARL6IP1, ARL6IP5, ARMC1, ARMCX4, ARNT, ARPC1A, ARPC2, ARPC4, ARPC5, ARPP19, ASB8, ASCC2, ASH1L, ASNS, ASS1, ASXL2, ASXL3, ATAD2B, ATG16L2, ATM, ATOX1, ATP11B, ATP11C, ATP1A3, ATP2B4, ATP5F1A, ATP5F1D, ATP5F1E, ATP5IF1, ATP5MC1, ATP5MC2, ATP5MC3, ATP5ME, ATP5PB, ATP5PD, ATP5PO, ATP6AP1, ATP6AP2, ATP6V0C, ATP6V0D1, ATP6V0E2, ATP6V1B2, ATP6V1C1, ATP6V1D, ATP6V1E1, ATP6V1G1, ATP6V1H, ATP8A2, ATP8B2, ATRX, ATXN1, ATXN10, ATXN1L, ATXN2L, ATXN7, ATXN7L3B, AURKAIP1, AUTS2, AXL, B3GALNT1, BABAM2, BACH2, BAG1, BAHCC1, BAZ1B, BAZ2A, BAZ2B, BBX, BCAM, BCAP29, BCAP31, BCL2L1, BCL2L2, BCL9, BDP1, BEND4, BET1, BICD2, BICDL1, BICRA, BICRAL, BMAL2, BMP1, BMPR2, BMS1, BOD1L1, BOK, BOLA1, BORCS5, BPTF, BRD9, BRIX1, BRK1, BRWD3, BSG, BSN, BTBD17, BTBD2, BTF3, BTG1, BUB1B, BUB3, C1D, C1QC, C2CD5, C4A, CACNA1A, CACNA1B, CACNA1C, CACNA1D, CACNA1E, CACNA1G, CACNA1H, CACYBP, CALB1, CALM2, CALM3, CALN1, CALR, CALY, CAPNS1, CAPZA2, CAPZB, CARD10, CARHSP1, CARMIL3, CARNS1, CAVIN1, CBL, CBR3, CBX3, CC2D2A, CCBE1, CCDC141, CCDC157, CCDC159, CCDC171, CCDC177, CCDC30, CCDC50, CCDC85A, CCDC86, CCDC88B, CCDC88C, CCDC9, CCDC93, CCM2, CCM2L, CCNI, CCNL2, CCNT1, CCNT2, CCP110, CCT2, CCT3, CCT4, CCT5, CCT6A, CCT7, CCT8, CD4, CD63, CD81, CDC25B, CDC42BPA, CDC42BPG, CDC7, CDH12, CDH24, CDH6, CDIP1, CDIPT, CDK10, CDK12, CDK9, CDKL5, CDON, CDYL2, CELF3, CELF5, CELSR3, CEP131, CEP164, CEP250, CEP350, CEP70, CERCAM, CERS4, CETN3, CFAP100, CFAP36, CFAP44, CFAP65, CFL1, CFL2, CFLAR, CGN, CGNL1, CHCHD10, CHD2, CHD3, CHD5, CHD6, CHD9, CHMP2B, CHMP5, CHRD, CHRM4, CHRNA7, CHST12, CIAO2A, CIBAR1, CISD1, CIT, CIZ1, CKB, CLASRP, CLEC18A, CLEC2D, CLIP3, CLMN, CLPTM1, CLSTN2, CLU, CLVS2, CMAS, CNBP, CNDP2, CNIH1, CNIH2, CNOT12, CNOT6, CNPY2, CNTRL, CNTROB, COCH, COL11A1, COL11A2, COL12A1, COL15A1, COL16A1, COL19A1, COL1A1, COL20A1, COL22A1, COL23A1, COL24A1, COL25A1, COL26A1, COL27A1, COL4A1, COL4A2, COL5A1, COL5A2, COL5A3, COL6A1, COL6A2, COL7A1, COL9A3, COMMD3, COMMD8, COPS3, COPS5, COPS6, COPS8, COPZ1, COQ7, CORO6, COX17, COX4I1, COX5A, COX6A1, COX6B1, COX6C, COX7A2, COX7B, COX7C, COXFA4, CPE, CPEB2, CPEB3, CPEB4, CPNE7, CPNE9, CPSF6, CPTP, CRAMP1, CREBBP, CREBZF, CRIPT, CRLS1, CROCC, CRYAB, CRYM, CS, CSDE1, CSF1R, CSF2RA, CSMD1, CSMD2, CSMD3, CSPP1, CSRP1, CST3, CTDNEP1, CTSD, CTSG, CTSS, CTTNBP2, CUL2, CUTA, CXCL14, CYB561, CYB5D2, CYCS, CYRIB, DAD1, DAP3, DBI, DBX2, DCAF12L1, DCAF17, DCTN4, DDI2, DDOST, DDR2, DDX17, DDX19B, DDX24, DDX25, DDX46, DEGS1, DENND6B, DENR, DEPTOR, DGAT2, DGKH, DGKI, DHCR24, DHRS3, DHRS7B, DHX9, DICER1, DIDO1, DIPK1B, DLG5, DLGAP2, DLK1, DLST, DLX1, DMD, DMPK, DMXL1, DMXL2, DNAJA3, DNAJB14, DNAJC30, DNER, DNM3, DNMT3A, DOCK4, DOCK6, DOCK9, DOK6, DOK7, DOT1L, DPAGT1, DPYSL2, DRD1, DRD2, DRG1, DST, DSTN, DTD1, DUS3L, DUSP11, DUSP3, DUSP6, DVL1, DVL2, DVL3, DYM, DYNC1I1, DYNC1LI1, DYNC1LI2, DYNC2H1, DYNC2I1, DYNLL1, DYNLL2, DYNLT3, DYRK1B, DYRK2, DZIP1, E4F1, EBF4, EBP, ECEL1, ECHDC2, ECHS1, EDEM3, EEA1, EEF1A1, EEF1AKMT1, EEF1B2, EEF1G, EFCAB12, EFCAB5, EIF1, EIF2AK4, EIF2B1, EIF2B5, EIF2S1, EIF3A, EIF3C, EIF3D, EIF3E, EIF3F, EIF3G, EIF3I, EIF3L, EIF4A1, EIF4G3, EIF5B, ELAVL3, ELFN1, ELFN2, ELK4, ELMO3, ELN, ELOC, ELOVL4, EMC10, EMC3, EMC7, EMCN, EME2, EML5, EMX2, ENAH, ENTPD6, EP300, EPB41, EPHA10, EPHA5, EPHA6, EPS8L2, ERBB4, ERCC6, EREG, ERH, ERICH3, ERN1, ESD, ETFA, ETFB, EVC, EVC2, EVI5, EWSR1, EXD2, EXPH5, EXTL2, F8A1, FABP3, FAM135B, FAM162A, FAM193B, FAM227A, FAM3C, FAM89B, FAR1, FAT3, FAU, FAXC, FBF1, FBXL18, FBXL19, FCHO1, FDPS, FGD3, FGD4, FIS1, FLNA, FLNB, FLT3LG, FMN1, FMR1, FNBP1, FNBP1L, FNBP4, FNDC1, FNDC3B, FOS, FRAT1, FRRS1L, FRYL, FTH1, FTL, FUBP1, FUBP3, FUCA1, FUNDC1, FUNDC2, FXYD5, FYCO1, FYRD1, G6PC3, GAA, GABARAP, GABARAPL2, GABRB1, GABRD, GAL3ST3, GALK2, GALNT7, GAN, GAP43, GAPDH, GAS7, GATAD1, GATAD2B, GATD1, GCSH, GDE1, GDI2, GDPD1, GET1, GET3, GFOD1, GGACT, GIGYF1, GIGYF2, GIPR, GJB6, GLCCI1, GLUD1, GM2A, GMIP, GMPR, GNAQ, GNAS, GNB2, GNG10, GNG3, GNG5, GNG7, GOLGA4, GOLGB1, GOLT1B, GOT1, GOT2, GPATCH8, GPC1, GPC2, GPC6, GPM6A, GPR26, GPR6, GPR88, GPRIN3, GPX1, GPX4, GRAMD1B, GREB1L, GRIA2, GRIA3, GRID2IP, GRIK3, GRIN2A, GRIN2B, GRINA, GRIP1, GRK1, GRK3, GRM7, GRN, GRSF1, GSE1, GSR, GSTM1, GSTM4, GSTP1, GTF2H1, GTPBP2, GUCY1A2, GUCY1B1, GUK1, GXYLT1, H4C3, H4C6, HADHB, HAP1, HAPLN2, HCFC1R1, HCK, HCN2, HCRTR1, HDAC10, HDAC2, HEG1, HELZ, HELZ2, HERC1, HERC2, HERPUD1, HEXB, HIC2, HIGD2A, HIPK2, HIRIP3, HIVEP1, HIVEP3, HMBOX1, HMGB1, HNMT, HNRNPH1, HNRNPM, HNRNPUL2, HOMER2, HOOK1, HOOK2, HOOK3, HPCAL1, HPRT1, HPS1, HRAS, HS6ST3, HSBP1, HSD17B11, HSD17B12, HSD3B7, HSP90AA1, HSPA2, HSPA5, HSPA8, HSPB1, HSPB8, HSPE1, HTRA1, HUWE1, ID2, IDH1, IDH3A, IFFO2, IFITM3, IFNGR2, IFT54, IGDCC4, IGF1R, IGFBP2, IGFN1, IGSF9, IGSF9B, IL12RB2, ILF2, IMPACT, INHA, INHBA, INO80D, INTS6L, INTS7, IQGAP2, IQSEC3, IRF3, IRS1, ITGA5, ITM2B, ITM2C, ITPKA, ITSN1, ITSN2, IWS1, JAK3, JAKMIP3, JMJD1C, JPH1, JPT1, JUP, KANK2, KANK3, KARS1, KASH5, KAT6A, KAT6B, KBTBD11, KCNA2, KCNA3, KCNB1, KCNB2, KCNC3, KCND3, KCNG3, KCNH5, KCNH7, KCNJ12, KCNJ6, KCNJ9, KCNK9, KCNMA1, KCNN3, KCNQ2, KCNQ3, KCNT1, KCP, KCTD1, KCTD16, KDELR2, KDM2A, KDM7A, KIAA1217, KIF13A, KIF13B, KIF1B, KIF21B, KIF23, KIF26B, KIF3A, KIF5C, KIFC2, KLF12, KLF7, KLHDC7A, KLHL13, KLHL3, KLHL33, KLHL9, KLK14, KMT2A, KMT2B, KMT2C, KMT2D, KNDC1, KRABD3, KRCC1, KRT12, KRT20, KRT80, KRT9, KSR1, KSR2, L3MBTL1, L3MBTL3, LAG3, LAMA3, LAMTOR1, LAMTOR5, LAPTM4A, LAPTM4B, LAPTM5, LCA5, LCMT1, LCOR, LDHD, LDLRAD4, LEKR1, LENG8, LGALS3BP, LGMN, LHFPL4, LIAS, LIME1, LMO3, LMTK3, LNPEP, LRCH3, LRP10, LRP1B, LRP6, LRP8, LRRC10B, LRRC41, LRRC45, LRRC7, LRRN3, LSM12, LSM14B, LTBR, LTK, LUC7L2, LUC7L3, LXN, LY6E, LYPD6B, LYRM4, LYRM9, LYST, MACF1, MAFG, MAGI1, MAGI2, MAL2, MALT1, MAMDC4, MAML3, MAN1B1, MAN2C1, MANBAL, MAP1B, MAP1LC3A, MAP1LC3B, MAP3K13, MAP3K9, MAP4K2, MAP4K4, MAPK11, MAPK3, MAPKBP1, MARCKSL1, MAST4, MAT2B, MATK, MBD4, MCRIP1, MCTS1, MDC1, MDGA1, MDGA2, MDH1, MDH2, MDM4, MDN1, MECP2, MED12, MED12L, MED13, MED13L, MED18, MED29, MEI1, METAP1D, METRN, METTL9, MFF, MFGE8, MGA, MGP, MIB1, MIB2, MICALL1, MID1, MIDEAS, MKX, MLLT11, MLLT6, MLXIP, MLXIPL, MMADHC, MMD, MMD2, MOG, MOSPD1, MPDU1, MPDZ, MPST, MRFAP1, MROH7, MRPL13, MRPL16, MRPL17, MRPL30, MRPL36, MRPL55, MRPL58, MRPS17, MRPS18A, MRPS18B, MRPS21, MRPS22, MRPS33, MRPS7, MRTO4, MSANTD2, MSMO1, MT3, MTARC2, MTCH2, MTCL1, MTCL2, MTCP1, MTF2, MTR, MUC6, MYCBP2, MYH14, MYL12A, MYL12B, MYL9, MYO19, MYO9B, MYOC, MYSM1, MYT1, MYT1L, MZT1, NAA30, NAA38, NAPA, NAV1, NAV2, NAV3, NBEAL1, NCAPD3, NCDN, NCK1, NCOA2, NCOA6, NCOR2, NCS1, NDFIP1, NDN, NDP, NDST1, NDUFA1, NDUFA10, NDUFA11, NDUFA13, NDUFA2, NDUFA3, NDUFA5, NDUFA7, NDUFAB1, NDUFAF3, NDUFB10, NDUFB5, NDUFB6, NDUFB7, NDUFB8, NDUFB9, NDUFC1, NDUFC2, NDUFS3, NDUFS4, NDUFS6, NDUFV2, NDUFV3, NECAB2, NEDD8, NEK1, NENF, NFASC, NFAT5, NFKBIZ, NHSL2, NIBAN3, NIN, NIPBL, NIPSNAP1, NIT2, NKTR, NKX2-1, NOC4L, NOS1AP, NPC2, NPHP3, NPM1, NPR2, NPR3, NPTN, NRBF2, NRBP2, NRDC, NRG2, NRIP1, NRSN1, NRSN2, NSMCE4A, NSUN7, NT5C3A, NTN5, NTRK3, NUDT18, NUDT19, NUDT2, NUMA1, NVL, NWD1, NXT2, NYAP2, OAT, OBSL1, OCIAD1, ODAD4, OGDH, OGT, OLFM1, OLFML3, OPRD1, OTOF, OTUB1, OTUD3, OTUD4, OTUD7B, OVGP1, P3H3, PABPN1, PAG1, PAICS, PALM2AKAP2, PALM3, PAN2, PAPLN, PAQR4, PARK7, PARL, PASK, PCBP1, PCDH15, PCDH17, PCDH7, PCF11, PCGF2, PCLO, PCNT, PCNX1, PCOLCE, PCP4, PCP4L1, PDCD6, PDE1B, PDE4C, PDIA3, PDIA4, PDIA5, PDLIM2, PDPN, PDXP, PDYN, PDZD2, PEAK1, PEBP1, PEG3, PENK, PEX2, PFDN1, PFDN5, PFKFB2, PFN1, PGAM1, PGAP4, PGK1, PGM2, PGRMC1, PHC3, PHF3, PHGDH, PHIP, PHKA2, PHLDB1, PHLPP2, PHYHD1, PHYHIPL, PIGU, PIK3R1, PIP4P2, PIP5KL1, PITPNM3, PKIA, PKM, PLA2G7, PLAGL1, PLCH2, PLEC, PLEKHA4, PLEKHA5, PLEKHA6, PLEKHA7, PLEKHB2, PLEKHG4, PLEKHG5, PLEKHH2, PLEKHN1, PLK2, PLRG1, PLTP, PLXNA2, PLXNA3, PLXNA4, PLXNB3, PMM1, PMP22, PNISR, PNMA3, PNN, PNP, PNPLA3, PNPLA8, PNRC2, PODN, POLDIP3, POLR2L, POLR2M, POR, POU2F1, POU2F2, POU3F2, POU3F3, PPA1, PPARGC1A, PPARGC1B, PPFIBP1, PPIA, PPIG, PPM1L, PPM1M, PPOX, PPP1CA, PPP1R12B, PPP1R16B, PPP1R1B, PPP1R3E, PPP1R9A, PPP2R1A, PPP2R2A, PPP2R2B, PPP6R2, PRAF2, PRCC, PRDM10, PRDM11, PRDX1, PRDX2, PRDX3, PRDX6, PRELID1, PREX2, PRKCZ, PRMT1, PRPF40B, PRPS1, PRPSAP1, PRR14L, PRRC2B, PSD, PSD3, PSMA2, PSMA3, PSMA5, PSMA6, PSMA7, PSMB1, PSMB2, PSMB3, PSMB4, PSMB5, PSMB7, PSMC1, PSMC2, PSMC3, PSMC6, PSMD12, PSMD14, PSMD6, PSMD8, PTCD2, PTCH1, PTGDS, PTGES3, PTPN13, PTPN21, PTPN23, PTPN4, PTPRB, PTPRD, PTPRE, PTPRT, PTPRU, PUF60, PURA, PURG, PXDN, PXN, R3HDM1, RAB11B, RAB11FIP4, RAB1B, RAB24, RAB3A, RAB3B, RAB3C, RAB8B, RAB9A, RABGAP1L, RAC1, RACK1, RAD18, RAD54L2, RALGAPA2, RALGPS1, RAN, RANBP1, RANBP2, RAPGEF6, RARB, RASA4, RASAL2, RASD2, RASGEF1C, RASGRF2, RASSF4, RBM15, RBM18, RBM20, RBM25, RBM33, RBM42, RBP1, RBX1, RCCD1, RCN2, REEP5, REM2, RERE, RESP18, RETREG2, RFX7, RGL2, RGS11, RGS2, RGS9, RHEB, RHOA, RIMBP2, RIMS1, RING1, RNASEK, RNASEL, RNF112, RNF167, RNF187, RNF208, RNF7, RNPC3, ROBO3, ROCK1, RORA, RORB, RPL10, RPL10A, RPL12, RPL13, RPL13A, RPL14, RPL17, RPL18, RPL18A, RPL19, RPL21, RPL22L1, RPL23A, RPL24, RPL27, RPL27A, RPL28, RPL29, RPL3, RPL31, RPL32, RPL35A, RPL36, RPL36A, RPL36AL, RPL37, RPL37A, RPL38, RPL39, RPL4, RPL5, RPL6, RPL7, RPL7A, RPL8, RPL9, RPLP0, RPLP1, RPLP2, RPN1, RPN2, RPS11, RPS12, RPS13, RPS14, RPS15, RPS16, RPS17, RPS18, RPS19, RPS19BP1, RPS2, RPS20, RPS21, RPS23, RPS24, RPS25, RPS26, RPS27A, RPS28, RPS29, RPS3, RPS4X, RPS5, RPS6, RPS7, RPS8, RPS9, RPSA, RRBP1, RREB1, RRN3, RSL1D1, RSL24D1, RSRP1, RTL1, RTN1, RUNX2, RXFP1, RXRG, RYR1, RYR2, RYR3, SACS, SAFB2, SAMD4A, SAR1B, SARAF, SCAF4, SCARA3, SCG3, SCHIP1, SCN4B, SCN8A, SCOC, SCRG1, SCRIB, SCUBE1, SDC4, SDCBP, SDHAF2, SDHB, SDK2, SEC23B, SEC61A1, SEC61B, SELENOP, SELENOW, SEMA4B, SEMA4G, SEMA5A, SEPHS2, SEPTIN5, SEPTIN7, SERPINA9, SERPINI1, SETBP1, SETD1B, SETD2, SETD7, SETX, SEZ6L2, SFSWAP, SH3BGRL3, SH3BP1, SH3GL3, SH3PXD2A, SH3RF3, SHANK1, SHANK2, SHC2, SHC3, SHISA6, SHLD2, SIK1, SIL1, SIPA1L1, SIRT4, SKP1, SLC13A5, SLC16A11, SLC24A4, SLC25A11, SLC25A18, SLC25A20, SLC25A3, SLC25A33, SLC25A37, SLC25A39, SLC25A4, SLC25A42, SLC25A45, SLC25A5, SLC32A1, SLC35A5, SLC35B1, SLC35F6, SLC39A1, SLC39A12, SLC4A7, SLC4A8, SLC5A3, SLC6A7, SLC75A1, SLC8A1, SLC9A5, SLC9B2, SLF2, SLK, SMAP1, SMAP2, SMDT1, SMG1, SMIM15, SMPD1, SMPD4, SMPDL3A, SNAPC4, SNCB, SNED1, SNF8, SNRNP70, SNRPB2, SNRPE, SNRPN, SNTB2, SNU13, SNX1, SNX6, SOD1, SOD3, SON, SORBS2, SORL1, SOX12, SOX4, SOX5, SP1, SPACA6, SPAG1, SPAG5, SPARC, SPCS2, SPEN, SPNS2, SPOCK3, SPRED3, SPRY2, SPTBN4, SQSTM1, SRA1, SREK1, SRGAP3, SRP9, SRPK3, SRRM1, SRRM2, SRRM4, SRRT, SRSF11, SRSF5, SSC5D, SSH2, SSH3, SSTR4, ST13, ST6GALNAC6, ST8SIA1, STAP2, STAR, STARD10, STK10, STON2, STRAP, STRBP, STRN, STX16, STX1B, STX3, STXBP2, STXBP5L, STXBP6, SUB1, SULT1E1, SVIL, SVOP, SYNDIG1, SYNDIG1L, SYNE2, SYNGR3, SYNM, SYT4, SZT2, TAC1, TADA3, TAF15, TAF4, TAGAP, TANC2, TAOK1, TAOK3, TARDBP, TBC1D2, TBC1D25, TBCA, TBKBP1, TCEAL1, TCF20, TCF4, TCHH, TCHP, TCIRG1, TCN2, TCP1, TCP11L1, TCTN3, TEAD1, TEKT5, TENM1, TENM4, TEP1, TET1, TET3, THADA, THBS3, THEM4, THOC2, THSD7A, THY1, TIA1, TIMCC, TJAP1, TKT, TLE2, TLE5, TLR9, TM2D2, TM9SF2, TMA7, TMBIM6, TMED2, TMED3, TMED7, TMED9, TMEM100, TMEM115, TMEM130, TMEM131, TMEM145, TMEM158, TMEM163, TMEM176B, TMEM178B, TMEM191C, TMEM196, TMEM242, TMEM245, TMEM263, TMEM59, TMEM59L, TMEM60, TMEM70, TMEM86B, TMF1, TMSB10, TMSB4X, TMX2, TNFRSF18, TNFRSF25, TNIK, TNIP2, TNNC1, TNPO1, TNR, TNRC18, TNRC6B, TNRC6C, TNS1, TOM1, TOMM34, TOMM6, TOMM7, TPBG, TPT1, TRA2B, TRABD2B, TRANK1, TRAPPC4, TRERF1, TRIM28, TRIM39, TRIM44, TRIM56, TRIM67, TRIO, TRIP11, TRNP1, TRO, TRPC5, TRPM3, TRPM4, TSEN2, TSG101, TSHZ2, TSPAN13, TSPAN31, TSPAN7, TSPOAP1, TTBK1, TTBK2, TTC1, TTC14, TTC28, TTC39B, TTC9B, TTR, TTYH2, TUB, TUBA1A, TUBA1B, TUBA4A, TUBB, TUBB2A, TUBB3, TUBB4A, TUBB4B, TUBGCP3, TUFM, TULP4, TUSC2, TUSC3, TXN, TXNDC15, TXNDC17, TXNL4A, TYK2, TYMS, U2AF1, UBA1, UBA52, UBAC1, UBB, UBC, UBE2A, UBE2L3, UBE3A, UBL7, UBN2, UBP1, UBR4, UBR7, UBXN11, UCHL1, UFC1, UGGT2, UHMK1, UIMC1, ULK4, UNC13A, UNC13B, UNC79, UNC80, UQCR10, UQCR11, UQCRB, UQCRC1, UQCRC2, UQCRFS1, USE1, USF1, USP14, USP22, USP24, USP31, USP34, USP46, USP49, UTRN, VAPA, VCAM1, VCP, VDAC1, VDAC2, VDAC3, VEGFA, VEGFB, VILL, VIM, VIPAS39, VMP1, VPS13B, VPS13C, VPS13D, VPS18, VPS26A, VPS28, VPS35, VRK3, VTA1, VWA3A, VWA5B2, WASF1, WASF3, WBP2, WDFY3, WDR1, WNK1, WNK2, WNK4, WSB1, WSB2, XBP1, XKR4, XKR6, XRN1, XYLT1, YBX2, YEATS2, YIF1B, YIPF1, YIPF3, YLPM1, YPEL4, YPEL5, YWHAB, YWHAE, YWHAH, YWHAQ, YWHAZ, ZBTB16, ZBTB20, ZBTB34, ZBTB37, ZBTB38, ZC3H13, ZC3H4, ZEB2, ZFC3H1, ZFHX2, ZFHX3, ZFHX4, ZFP57, ZFR2, ZGPAT, ZIC1, ZKSCAN2, ZKSCAN8, ZMIZ1, ZMYM6, ZMYND8, ZNF106, ZNF292, ZNF445, ZNF483, ZNHIT6, ZRANB2

Column: 12967_2026_8834_MOESM7_ESM.xlsx-Sheet1-179_common_elements_in_Table1_ENCORI_Table3_GSE107434_Table2_HepG2_and_Table4_GSE121809
Genes (179): ABCC5, ABL2, ACTB, ACTR1A, AFF1, AKAP8, AKAP9, AMFR, ANKRD11, ANKRD52, APC, ARID1A, ARID2, ATP11B, ATXN2L, AUTS2, BAZ1B, BAZ2A, BCAP29, BICD2, BPTF, BSG, BUB1B, BUB3, CACYBP, CCNT1, CEP250, CFL1, CFLAR, CHD6, CHD9, CIZ1, CKB, CNOT6, CPEB3, CUL2, DDI2, DHRS3, DHX9, DICER1, DIDO1, DLG5, DOT1L, DST, DUSP3, DVL2, DYNC1LI1, DYNC2H1, DYRK2, EDEM3, EIF1, EIF3A, EIF3C, EIF3G, EIF3L, EIF4A1, EIF4G3, ENAH, EP300, EWSR1, EXD2, FAR1, FAT3, FLNA, FLNB, FUBP3, FYCO1, GIGYF1, GNAQ, GNB2, GOLGB1, GRSF1, GSR, HELZ, HERC1, HIC2, HIPK2, HIVEP1, HMBOX1, HNRNPM, HOOK3, HSP90AA1, HSPA5, INTS7, ITGA5, JPH1, KIF13A, KLHL9, LNPEP, LUC7L2, MAFG, MAP4K4, MAST4, MDN1, MED12, MED12L, MED13L, MID1, NDUFAB1, NFAT5, NPM1, NRIP1, OAT, PAG1, PAN2, PCBP1, PCF11, PCLO, PCNT, PDIA3, PFN1, PHF3, PLEKHB2, PNN, PPP1CA, PPP2R1A, PRELID1, PRPS1, PSMC2, PTCH1, RBM18, RBM33, RBM42, RCN2, REEP5, RERE, RPL12, RPL13, RPL13A, RPL14, RPL28, RPL4, RPL8, RPS13, RPS2, RPS20, RREB1, SACS, SAR1B, SETD7, SHANK2, SLC5A3, SNRNP70, SNTB2, SON, SPAG5, SPEN, SRRM1, SRRM2, SSH2, STX16, SYNE2, TCP11L1, TMBIM6, TNRC6C, TRIM28, TRIM44, TRIO, TRIP11, TTBK2, TTC28, TYK2, TYMS, UBP1, UQCRC1, USP22, UTRN, VPS13C, VPS13D, VPS18, VPS35, WSB1, YLPM1, ZBTB37, ZC3H13, ZC3H4, ZEB2, ZFHX3, ZFHX4
